Paper: PMC5363361
Gene lists read by software from the paper's tables and supplementary files (Rummagene). Names were converted to human gene symbols, whatever the organism studied; row order is not kept.

Column: JBG-134-87-s005.xlsx-Sheet1-Unnamed_4
Caption: Table S5 Genes extracted from low diversity regions that overlap with regions identified using regression approach (Table 2)  Click here for additional data file
Genes (230): ACKR1, ACVR1, ACVR1C, ADAR, ADH5, ADH6, AMFR, AP1M1, APH1A, AQP10, ARHGAP42, ARL4A, ARNT, ARRDC2, ASH1L, ATG14, B3GNT9, BANK1, BAZ2B, BBS2, BCAR1, BDH2, BEGAIN, BLCAP, C19orf44, CA14, CADM3, CALB2, CALR3, CBFB, CCDC148, CCDC82, CDC42SE1, CENPE, CFAP96, CFDP1, CHERP, CHRNB2, CHST11, CIB3, CISD2, CKS1B, CMTR2, COG4, COPA, CPAMD8, CRNN, CRP, CTSK, CTSS, CYP4V2, CYTIP, DAP3, DAPP1, DBNDD2, DDX28, DEGS2, DLGAP5, DLK1, DNAAF1, DNAJB14, DPP9, DRAM1, DUS2, DUSP23, DYNC1H1, EFCAB12, EIF4E, EMCN, ENSA, EPS15L1, ERMN, ESRP2, EVL, F2RL3, FA2H, FAM149A, FAT1, FBXL8, FBXO34, FCRL2, FCSK, FDPS, FEM1A, FLAD1, FZD10, GALNT5, GLG1, GLT8D2, GNAO1, GOLPH3L, GOT2, GPD2, H2AZ1, HAUS8, HCFC2, HORMAD1, HSDL1, HSF4, HSP90AA1, HSP90B1, HYDIN, IGF1, IGSF9, IL12RB1, IL34, IRX6, KCNS1, KDM4B, KHDC4, KLF2, KTN1, LAMTOR3, LDHD, LPCAT2, LTAP1, MANBA, MAST3, MATN4, MBTPS1, MCL1, METAP1, MINDY1, MLKL, MMP2, MRPS21, MSTO1, MT4, MTSS2, MTTP, MYO9B, NAA20, NCSTN, NECAB2, NFATC3, NFKB1, NFYB, NHLH1, NR4A2, NT5DC3, NUDT21, NUP210L, NUP37, NUP93, OGFOD1, OSGIN1, PAH, PARPBP, PDLIM3, PDPR, PEX11G, PIGT, PIWIL1, PKP4, PLIN3, PMCH, PMVK, PNP, PPP2R5C, PPP3CA, PRPF3, PTPRS, PYGO2, RAB8A, RAP1GDS1, RBPJL, RFWD3, RIMBP2, RIMS4, RIT1, RPRD2, RSPH4A, RUSC1, S100A11, SAXO5, SCIN, SDC4, SF3B3, SHC1, SIN3B, SLAMF1, SLC12A3, SLC12A4, SLC25A29, SLC25A47, SLC35E1, SLC38A7, SLC38A8, SLC39A8, SLC41A2, SLC6A2, SORBS2, SRC, SSR2, ST3GAL2, STAB2, STK4, SYS1, SYT11, TANC1, TARS2, TBPL2, TICAM1, TIPE1, TLR3, TMEM132D, TMEM170A, TMEM38A, TOMM34, TPM3, TPM4, TRADD, TRMT10A, TSPAN5, TXNRD1, UBAP2L, UBE2D3, UHRF1, UPP2, USE1, VAC14, VANGL2, WARS1, WASHC3, WDR20, WDR25, WDR59, WDSUB1, YWHAB, YY1

Column: JBG-134-87-s003.xlsx-gene_list-Unnamed_4
Caption: Table S3 Genes extracted from low diversity (<0.005) regions  Click here for additional data file
Genes (284): ADH6, AMMECR1, ANKHD1, APBB3, APCDD1, ARC, ARHGAP22, ARHGAP42, ARID1B, ARMC3, ARNT2, ATG14, ATG4A, B4GALT5, BAP1, BASP1, BAZ2B, BCL11A, BLCAP, BRCA1, BRD1, BTAF1, C2CD2L, CABLES1, CAD, CALB2, CAMK2D, CASKIN2, CBLB, CCDC102B, CCDC148, CCDC82, CD8A, CDH6, CDK12, CELF3, CFAP61, CFDP1, CGN, CHST11, CHUK, CLDN2, CLDND1, CLIC6, CNGA2, CNOT7, COL4A6, COPS7A, CPAMD8, CPEB3, CRNKL1, CWF19L1, CXXC5, CYB5A, CYP4V2, DBNDD2, DDX28, DEDD, DEK, DLC1, DLGAP5, DNAH1, DNAJC11, DOCK5, DPAGT1, DPP9, DRAM1, DUS2, ECRG4, EFNB1, EIF4E, ESPN, ESRP2, EVL, EZH1, EZH2, F11, FAM149A, FAT1, FBXO32, FBXO34, FEM1A, FGF20, FGFR1, FGG, FGL1, FHL2, FNDC7, FOXL2, GABRA3, GABRE, GBF1, GFUS, GHDC, GNAL, GNAO1, GOT2, GPD2, GRAP2, H2AX, HAS2, HAUS8, HBEGF, HCRT, HDAC9, HEYL, HHAT, HMBS, HNRNPA0, HNRNPAB, HSP90AA1, HYDIN, IDE, IGF1, IL12RB1, IL1RAPL2, JCHAIN, KAT2A, KCNH4, KCNQ3, KCTD16, KDM4B, KLHL21, KLHL3, KTN1, LAMP5, LCORL, LIN28B, LRAT, LRP1B, LRRC31, LRRC34, LRRIQ4, LY6E, MARCHF7, MAST3, MEIS3, MGAT4C, MICU3, MINDY1, MLF2, MPV17, MRPL9, MRPS9, MTMR7, MTUS1, MYNN, MYO6, MYO9B, NAA20, NAA38, NCF4, NECAB2, NETO1, NFATC3, NIT1, NOL9, NR4A2, NR4A3, NT5C1A, NTNG1, NUP37, NUP93, OSGIN1, PABPC1L, PAH, PAK5, PARD3, PARPBP, PCDH7, PCM1, PDE1C, PDLIM5, PFDN1, PFDN2, PHACTR3, PHF13, PHYKPL, PIEZO2, PIGT, PKP4, PLCB4, PLEKHB2, PLEKHG5, PLIN5, PNP, POGZ, POPDC1, PRPF38B, PRRG3, PSMB4, PSMD10, PYCR3, RAB5C, RAD51B, RADX, RAMP2, RBM12B, RBPJL, RCOR3, RIMS4, RIPPLY1, RND2, RNF114, RNF128, RNF144B, RNMT, RORC, RUFY3, S100A10, SCIN, SDC4, SELENBP1, SEMA3G, SFRP2, SGCD, SGCZ, SIK2, SLC12A3, SLC12A4, SLC2A3, SLC38A7, SLC4A9, SLC6A2, SLC7A2, SLURP1, SNAI1, SNX27, SPATA2, SRA1, SRSF6, ST6GAL2, STAB2, STK4, STXBP3, SYS1, TACR3, TANC1, TAS1R1, TBPL2, TBX15, TDRKH, TEX11, TGFBRAP1, THEM5, TICAM1, TIPE1, TLR3, TMEM132D, TMEM170A, TMEM67, TMEM68, TMEM94, TMX3, TNFRSF25, TNRC6B, TOMM34, TPK1, TRMT9B, TSHR, TSNARE1, TSPAN5, TTLL5, TUFT1, TUSC3, USE1, UTP3, UXS1, VPS11, VPS37A, VSIG1, WASHC3, WDR20, WDR72, WDSUB1, WNK4, YIPF5, YWHAB, ZBTB48, ZC3H3, ZC4H2, ZDHHC2, ZFHX4, ZNF302
